Source: Rummagene, which extracts columns of genes from supplementary tables. Genes are given as human symbols even where the study used another organism, and not in the table's order.

Genes (5): STAT3 MMP9 MMP2 RPL32 IL6
Column: ijms-25-04380.nxml-Table_7-Gene

Paper: PMC11050057
